Paper: PMC7120022
Gene lists read by software from the paper's tables and supplementary files (Rummagene). Names were converted to human gene symbols, whatever the organism studied; row order is not kept.

Column: 978-3-319-99975-3_Chapter_6.nxml--Systemic_name
Caption: basophils, monocytes, mast cells, dendritic cells, NK cells and T and B lymphocytes (Table **6.1**)  The four families of human chemokines: C, CC, CXC and CXXXC [57]The C chemokinesXCL1XCL2The CC chemokinesCCL1CCL2CCL3CCL4CCL5CCL7CCL8CCL9CCL11CCL13CCL14CCL15CCL16CCL17CCL18CCL19CCL20CCL21CCL22CCL23CCL24CCL25CCL26CCL27CCL28The CXC chemokinesCXCL1CXCL2CXCL3CXCL4CXCL5CXCL6CXCL7CXCL8CXCL9CXCL10CXCL11CXCL12CXCL13CXCL14CXCL16The CXXXC chemokineCXC3CL1
Genes (41): CXCL16, CXCL5, CCL21, CCL7, CCL4, CCL2, CXCL12, CCL24, CCL11, CCL16, CXCL11, CXCL10, CCL28, CXCL14, CCL1, CCL14, CXCL2, CCL8, CCL15, CCL25, PPBP, CXCL3, XCL1, CCL3, CXCL8, CCL17, PF4, CCL20, CCL5, XCL2, CCL19, CCL18, CXCL13, CCL22, CCL13, CXCL9, CCL26, CCL27, CXCL1, CCL23, CXCL6
